Paper: PMC5685843
Gene lists read by software from the paper's tables and supplementary files (Rummagene). Names were converted to human gene symbols, whatever the organism studied; row order is not kept.

Column: WJG-23-7369.nxml--microRNA
Caption: full list of results, including fold-changes and associated P value statistics, see Supplementary Tables 1-**3**  Overlap of DE genes, proteins, microRNAs with other HT-29/Caco-2 profiling studieshsa-miR-196ahsa-let-7ahsa-miR-10ahsa-miR-98_stLGALS3ATP5BCALRCFL1CTSBENO1HNRNPA2B1HNRNPKHNRNPLKRT8P4HBPDIA3PGAM1ANXA3NCLNPM1SORDATP7BABCA3ABCB1AKR1E2ALDH5A1ALDH6A1CDCA2CYP20A1CYP27A1EPHX2GSTA4NCOA1NR5A2RBP2SLC15A1SLC19A3SLC1A3SLC22A5SLC6A4SLC7A6SLC7A8SLCO2B1SLCO4C1SULT1C4THRBVDAC3
Genes (26): CTTN, SERBP1, NONO, NPM1, RBBP4, HNRNPA2B1, PFDN6, PDIA3, PKM, ANXA11, FUBP1, HNRNPU, PDIA4, ENO1, CAPRIN1, TKT, CNBP, ALDOA, AHNAK, YWHAG, YWHAB, CFL1, EEF1A1, RAB11A, MAT2A, YWHAZ

Column: WJG-23-7369.nxml--Symbol
Genes (43): CTSB, CDCA2, SULT1C4, SLC1A3, ENO1, AKR1E2, SLC15A1, NR5A2, ANXA3, ALDH5A1, SLC7A8, KRT8, ALDH6A1, SLC7A6, SORD, SLC22A5, CALR, LGALS3, NUCLEOLIN, EPHX2, CYP27A1, PGAM1, ATP5F1B, HNRNPA2B1, CYP20A1, THRB, PDIA3, SLCO4C1, CFL1, ABCB1, RBP2, HNRNPL, ATP7B, HNRNPK, SLC6A4, SLCO2B1, NPM1, NCOA1, ABCA3, GSTA4, VDAC3, P4HB, SLC19A3
